Paper: PMC13672530
Gene lists read by software from the paper's tables and supplementary files (Rummagene). Names were converted to human gene symbols, whatever the organism studied; row order is not kept.

Column: 10753_2026_2565_MOESM2_ESM.docx-0-Primer
Genes (10): MAPK1, TRAF6, CXCL1, JUN, RUNX2, GAPDH, MAPK14, CXCL8, IL6, NFKB1
